Paper: PMC11568286
Source: Rummagene, which extracts columns of genes from supplementary tables. Genes are given as human symbols even where the study used another organism, and not in the table's order.

Column: 41598_2024_Article_76603.nxml-Table_1-Gene; 41598_2024_Article_76603.nxml-Table_2-Name
Genes (18): KCNN4 KCNK2 KCNN3 KCND1 KCNJ11 KCNJ10 KCNA3 KCNH5 KCNC4 KCNMA1 KCNH2 KCNK5 KCNJ12 KCNJ3 KCNA5 KCNA1 KCNK9 KCNJ8
